Paper: PMC11006671
Gene lists read by software from the paper's tables and supplementary files (Rummagene). Names were converted to human gene symbols, whatever the organism studied; row order is not kept.

Column: 41598_2024_Article_59163.nxml-Table_4-Gene
Genes (8): COL18A1, CPLANE1, CRPPA, JAM3, MPL, PDHA1, PNPLA8, TCIRG1
